Paper: PMC12822226
Source: Rummagene, which extracts columns of genes from supplementary tables. Genes are given as human symbols even where the study used another organism, and not in the table's order.

Column: 12874_2025_2713_MOESM2_ESM.pdf-0-Gene_Name_CIVIC
Genes (39): GPA33 GFAP APOC4 ACP3 CFHR2 ITGB6 GLYAT KCNJ15 ITIH3 FGG ACSM2B APC2 AFM APOC3 CDHR5 C8G F11R ALB HAO1 ATP1B2 HNF4A GPM6A ASGR2 GPRC5A AHSG CREB3L3 AMER2 CDX1 ACSM2A F11 HJV ILDR1 F9 ITIH1 C4BPA CRP APCS AMBP ATP2B2

Column: 12874_2025_2713_MOESM2_ESM.pdf-1-KCNJ16
Genes (29): LMAN1L PTPRZ1 TARP LRRTM2 TFR2 UGT1A4 PKP3 KNG1 NAPSA RAB25 PEA15 SFTPA1 SLC13A1 KLK4 RFX4 SERPINA7 KLK3 SFTPB TG KIF5C VTN SCGB3A2 POU3F3 NAT8 SERINC2 MBL2 SLC35E2B SLC44A4 SHD
